Source: Rummagene, which extracts columns of genes from supplementary tables. Genes are given as human symbols even where the study used another organism, and not in the table's order.

Genes (18): ACADS, CMBL, CORO1B, CSRP2, FGB, FGG, HP, HSDL2, IDH3B, LDHA, LRG1, NDUFA6, NDUFB10, NDUFS6, NDUFS8, PPA2, RPS13, VASP
Column: medi-104-e43938.nxml-Table_2-Gene_Name

Genes (1968): A1BG, A2M, AARS1, ABCA8, ABCF1, ABHD10, ABHD14B, ABHD5, ABI1, ABI3BP, ABLIM2, ACAA1, ACAA2, ACAD8, ACAD9, ACADM, ACADS, ACADSB, ACADVL, ACAT1, ACAT2, ACE, ACLY, ACO1, ACO2, ACOT9, ACP1, ACSF2, ACSL1, ACTA1, ACTA2, ACTB, ACTBL2, ACTC1, ACTG1, ACTG2, ACTN1, ACTN2, ACTN3, ACTN4, ACTR1A, ACTR1B, ACTR2, ACTR3, ADAM10, ADAR, ADD1, ADD2, ADD3, ADH1C, ADH5, ADH7, ADIPOQ, ADIRF, ADPRHL1, ADRM1, ADSL, ADSS1, AEBP1, AFG3L2, AFM, AGK, AGL, AGO2, AGRN, AGT, AHCY, AHNAK, AHNAK2, AHSG, AHSP, AIFM1, AIMP2, AIP, AK1, AK2, AK3, AK4, AKAP12, AKR1A1, AKR1B1, AKR1C3, AKR7A2, ALAD, ALCAM, ALDH16A1, ALDH1A1, ALDH1A2, ALDH1B1, ALDH2, ALDH3A2, ALDH4A1, ALDH6A1, ALDH7A1, ALDH9A1, ALDOA, ALDOC, ALOX5AP, ALYREF, AMBP, AMPD1, AMPD3, ANGPTL2, ANK1, ANK2, ANKFY1, ANKRD34B, ANPEP, ANTXR2, ANXA1, ANXA11, ANXA3, ANXA4, ANXA5, ANXA6, ANXA7, AOC3, AOX1, AP2A1, AP2A2, AP2M1, AP2S1, APCS, APEH, APEX1, API5, APMAP, APOA1, APOA2, APOA4, APOB, APOBEC2, APOC1, APOC2, APOC3, APOD, APOE, APOH, APOL1, APOL2, APOOL, APPL1, APRT, AQP1, ARCN1, ARF4, ARG1, ARHGAP1, ARHGDIA, ARHGDIB, ARHGEF7, ARL3, ARL6IP1, ARL6IP5, ARPC1A, ARPC1B, ARPC2, ARPC3, ARPC4, ARPC5L, ASAH1, ASPH, ASPN, ASS1, ATAD1, ATG3, ATIC, ATL3, ATP1A1, ATP1A2, ATP1B1, ATP1B3, ATP2A1, ATP2A2, ATP2A3, ATP5F1A, ATP5F1B, ATP5F1C, ATP5F1D, ATP5ME, ATP5MF, ATP5MG, ATP5MK, ATP5PB, ATP5PD, ATP5PF, ATP5PO, ATP6V0D1, ATP6V1A, ATP6V1B2, ATP6V1G1, ATP6V1H, ATPAF2, ATRN, AZGP1, AZU1, B2M, BAG2, BAG3, BANF1, BASP1, BCAM, BCAP31, BCAT2, BCHE, BDH1, BDH2, BGN, BIN1, BKGD, BLK, BLMH, BLVRA, BLVRB, BPGM, BPI, BSG, BST1, BTD, BTF3, BUB3, BUD23, C16orf46, C1QA, C1QB, C1QBP, C1QC, C1R, C1S, C2, C3, C4A, C4BPA, C4BPB, C4B_2, C5, C6, C7, C8A, C8B, C8G, C9, CA1, CA2, CA3, CACNA1S, CACNA2D1, CACNB1, CADM3, CALD1, CALR, CALU, CAMK2B, CAMK2D, CAMK2G, CAMP, CAND1, CANX, CAP1, CAP2, CAPG, CAPN1, CAPN2, CAPN5, CAPNS1, CAPRIN1, CAPZA1, CAPZA2, CAPZB, CARHSP1, CASP14, CASQ1, CASQ2, CAST, CAT, CAV1, CAV2, CAVIN1, CAVIN2, CAVIN3, CAVIN4, CBR1, CBR3, CBX3, CCL18, CCS, CCT2, CCT3, CCT4, CCT5, CCT6A, CCT7, CCT8, CD109, CD14, CD151, CD163, CD177, CD248, CD34, CD36, CD44, CD47, CD58, CD59, CD5L, CD63, CD74, CD81, CD9, CD99, CDC37, CDC42, CDH13, CDS2, CENPV, CES1, CFB, CFD, CFH, CFHR1, CFHR2, CFI, CFL1, CFL2, CHCHD2, CHCHD3, CHMP6, CHP1, CIRBP, CISD1, CISD2, CKAP4, CKB, CKM, CKMT2, CLIC1, CLIC4, CLTA, CLTB, CLTC, CLU, CLYBL, CMA1, CMBL, CMPK1, CNBP, CNDP2, CNN1, CNN2, CNN3, CNOT12, CNP, CNPY2, CNTFR, CNTN1, COASY, COCH, COL12A1, COL14A1, COL15A1, COL18A1, COL1A1, COL1A2, COL28A1, COL3A1, COL4A2, COL5A1, COL5A2, COL5A3, COL6A1, COL6A2, COL6A3, COL6A6, COLEC12, COMT, COPA, COPB2, COPE, COPG1, COPS2, COPS3, COPS4, COPS5, COPS6, COPS7A, COPS8, COQ3, COQ5, COQ6, COQ8A, COQ9, CORO1A, CORO1B, CORO1C, CORO6, COX17, COX4I1, COX5A, COX5B, COX6B1, COX7A1, COX7A2, COXFA4, CP, CPA3, CPN2, CPNE1, CPNE3, CPPED1, CPSF7, CPT1B, CPT2, CPXM1, CPXM2, CRABP2, CRAT, CRIP2, CRK, CRKL, CRMP1, CRYAB, CRYL1, CRYZ, CS, CSDE1, CSE1L, CSNK2A2, CSNK2B, CSPG4, CSRP1, CSRP2, CSRP3, CSTB, CTNNA1, CTNND1, CTSB, CTSC, CTSD, CTSG, CTTN, CUL3, CUTA, CUTC, CYB5A, CYB5B, CYB5R1, CYB5R3, CYBRD1, CYC1, CYP1B1, CYP20A1, CZIB, DAD1, DAG1, DARS1, DAZAP1, DBI, DBN1, DBNL, DCLK1, DCN, DCTN1, DCTN2, DCXR, DDAH2, DDB1, DDI2, DDOST, DDR1, DDX1, DDX17, DECR1, DENR, DERA, DES, DGLUCY, DHRS7, DHRS7C, DHX15, DHX9, DIABLO, DLAT, DLD, DLST, DMD, DMTN, DNAJA1, DNAJA2, DNAJA3, DNAJA4, DNAJB11, DNAJB2, DNAJB4, DNM1, DNM1L, DNM2, DNPEP, DNPH1, DOP1B, DPP3, DPP4, DPT, DPYSL2, DPYSL3, DSC1, DSTN, DTNA, DUSP3, DUT, DYNC1H1, DYNC1I2, DYNC1LI2, DYSF, ECH1, ECHS1, ECI1, ECI2, ECM1, ECM2, EEA1, EEF1A2, EEF1B2, EEF1D, EEF1G, EEF2, EFEMP1, EFTUD2, EGFR, EHD2, EHD4, EIF2S1, EIF3A, EIF3B, EIF3D, EIF3E, EIF3F, EIF3I, EIF3L, EIF3M, EIF4A1, EIF4A2, EIF4A3, EIF4B, EIF4E, EIF4G1, EIF4H, EIF5, EIF6, ELANE, ELAVL1, ELOB, ELOC, EMC1, EMC2, EMD, EMILIN1, EMILIN2, EMILIN3, EML1, ENAH, ENDOD1, ENG, ENO1, ENO2, ENO3, ENPP6, ENSA, ENTPD1, EPB41, EPB41L2, EPB41L3, EPB42, EPDR1, EPHX1, EPN1, EPRS1, EPS15L1, EPX, ERAP1, ERGIC1, ERH, ERLIN1, ERLIN2, ERP29, ERP44, ESD, ESYT1, ESYT2, ETFA, ETFB, ETFDH, ETHE1, EWSR1, F11, F12, F13A1, F13B, F2, F5, F9, FABP3, FABP4, FABP5, FAH, FAHD1, FAM114A2, FAM120A, FAM162A, FAM240C, FAM3C, FARSA, FARSB, FASN, FBL, FBLN1, FBLN2, FBLN5, FBN1, FBP1, FBP2, FBXO7, FCGRT, FCN3, FCRL5, FDPS, FECH, FERMT2, FERMT3, FETUB, FGA, FGB, FGF2, FGG, FGL1, FGL2, FH, FHL1, FHL2, FHL3, FHOD1, FILIP1L, FIS1, FKBP1A, FKBP2, FKBP3, FKBP4, FKBP9, FLII, FLNA, FLNB, FLNC, FLOT1, FLOT2, FMOD, FN1, FN3K, FN3KRP, FRMPD3, FSCN1, FSTL1, FTH1, FTL, FXYD1, FYCO1, G6PD, GAA, GANAB, GAPDH, GART, GATD1, GATD3, GBE1, GBP2, GC, GCLC, GCLM, GDI1, GDI2, GET3, GFUS, GGCT, GGT5, GIMAP4, GINS1, GLG1, GLI1, GLIPR2, GLO1, GLOD4, GLRX, GLRX3, GLRX5, GLS, GMFG, GMPR, GNA11, GNA13, GNAI1, GNAI2, GNAI3, GNAO1, GNAQ, GNB1, GNB2, GNB4, GNG12, GNG2, GOT1, GOT2, GP1BA, GP1BB, GP6, GPC4, GPC6, GPD1, GPD1L, GPD2, GPI, GPLD1, GPNMB, GPS1, GPX1, GPX3, GPX4, GRB2, GRHPR, GSDMB, GSN, GSR, GSS, GSTK1, GSTM2, GSTM3, GSTO1, GSTP1, GUSB, GYG1, GYPA, GYPC, GYS1, H1-0, H1-10, H1-2, H1-3, H1-4, H1-5, H3-7, H4C16, H6PD, HABP2, HACD3, HACL2, HADH, HADHA, HADHB, HAGH, HARS1, HBA2, HBB, HBD, HBE1, HBG1, HBG2, HBM, HBQ1, HBZ, HDGF, HDGFL3, HDHD5, HDLBP, HEBP1, HEXB, HHATL, HIBADH, HIBCH, HIGD1A, HINT1, HINT2, HK1, HK2, HLA-A, HLA-B, HLA-C, HLA-DPA1, HLA-DRA, HLA-DRB1, HLA-DRB5, HLCS, HMBS, HMGB2, HMGN1, HMOX2, HNRNPA0, HNRNPA2B1, HNRNPA3, HNRNPD, HNRNPDL, HNRNPF, HNRNPH1, HNRNPH3, HNRNPK, HNRNPL, HNRNPM, HNRNPR, HNRNPU, HNRNPUL1, HNRNPUL2, HP, HP1BP3, HPR, HPRT1, HPX, HRC, HRG, HSD17B10, HSD17B11, HSD17B12, HSD17B4, HSD17B8, HSDL2, HSP90AA1, HSP90AB1, HSP90B1, HSPA12A, HSPA12B, HSPA2, HSPA4, HSPA5, HSPA8, HSPA9, HSPB1, HSPB2, HSPB3, HSPB6, HSPB7, HSPD1, HSPE1, HSPG2, HUWE1, HYOU1, IARS1, IARS2, IBA57, ICAM1, IDH1, IDH2, IDH3A, IDH3B, IDH3G, IFI16, IFIH1, IFIT1, IFIT3, IGFALS, IGFBP6, IGLL5, IHO1, ILF2, ILF3, ILK, IMMT, INF2, ING1, IPO5, IPO7, IQGAP1, IQGAP2, IRAG1, ISG15, ISYNA1, ITGA1, ITGA2B, ITGA3, ITGA5, ITGA6, ITGA7, ITGA8, ITGAM, ITGAV, ITGB1, ITGB2, ITGB3, ITGB4, ITIH1, ITIH2, ITIH3, ITIH4, ITIH5, ITLN2, ITPR1, IVD, JAM2, JCHAIN, JPH1, JPH2, JSRP1, KANK2, KARS1, KATNAL2, KCTD12, KDSR, KGD4, KHDRBS1, KHSRP, KLC1, KLHL40, KLHL41, KLKB1, KNG1, KPNA4, KPNB1, KRTCAP2, KTN1, LACTB, LACTB2, LAMA2, LAMA4, LAMA5, LAMB1, LAMB2, LAMC1, LAMP1, LAMP2, LANCL1, LAP3, LARS1, LASP1, LBP, LCN1, LCN2, LCP1, LDB3, LDHA, LDHB, LEMD2, LGALS1, LGALS3, LGALS3BP, LGMN, LIG1, LIMA1, LIMCH1, LIMS1, LIMS2, LIPE, LMAN1, LMAN2, LMCD1, LMNA, LMNB1, LMNB2, LMOD1, LONP1, LOX, LPA, LPAR1, LPCAT2, LPP, LRG1, LRP1, LRPPRC, LRRC17, LRRC47, LRRC59, LSM2, LSM5, LTA4H, LTBP4, LTF, LUC7L3, LUM, LXN, LYZ, LZIC, M6PR, MACROD1, MACROH2A1, MAOA, MAOB, MAP1A, MAP1B, MAP2K3, MAP3K20, MAP4, MAPK1, MAPK3, MAPRE1, MAPRE2, MARCKS, MARS1, MASP2, MAT2A, MATN2, MATR3, MAVS, MB, MBL2, MBOAT7, MBP, MCAM, MCU, MDH1, MDH2, ME2, MECP2, METAP2, MFAP2, MFAP4, MFAP5, MFN2, MGLL, MGST1, MGST3, MICOS13, MICU2, MID1, MIF, MLEC, MME, MMP10, MMP2, MMP9, MMRN1, MMUT, MNDA, MOGS, MPC2, MPI, MPO, MPP1, MPRIP, MPST, MPZ, MRC1, MRC2, MRGPRF, MRPL11, MRPL12, MSN, MSRA, MT-ATP6, MT-CO1, MT-CO2, MT-CO3, MT-ND1, MT-ND2, MT-ND4, MT-ND5, MTAP, MTCH2, MTDH, MTHFD1, MTPN, MTX2, MUC16, MUSTN1, MVD, MVP, MX1, MXRA7, MYADM, MYBPC1, MYBPC2, MYBPH, MYH1, MYH10, MYH11, MYH13, MYH14, MYH2, MYH3, MYH4, MYH6, MYH7, MYH7B, MYH8, MYH9, MYL1, MYL11, MYL2, MYL3, MYL4, MYL5, MYL6, MYL6B, MYL9, MYLK, MYO18A, MYO1B, MYO1C, MYOF, MYOM1, MYOM2, MYOM3, MYOT, MYOZ1, MYOZ2, MYOZ3, MYPN, NADK2, NAMPT, NANS, NAP1L1, NAP1L4, NAPA, NAPRT, NARS1, NASP, NAXD, NAXE, NCAM1, NDRG1, NDRG2, NDUFA10, NDUFA11, NDUFA12, NDUFA13, NDUFA2, NDUFA5, NDUFA6, NDUFA7, NDUFA8, NDUFA9, NDUFAB1, NDUFAF2, NDUFB1, NDUFB10, NDUFB11, NDUFB3, NDUFB4, NDUFB5, NDUFB8, NDUFB9, NDUFC2, NDUFS1, NDUFS2, NDUFS3, NDUFS4, NDUFS5, NDUFS6, NDUFS7, NDUFS8, NDUFV1, NDUFV2, NEB, NEDD8, NEFL, NEFM, NEGR1, NEK9, NES, NEXN, NFS1, NHERF1, NIBAN1, NIBAN2, NID1, NID2, NIPSNAP2, NIPSNAP3A, NIPSNAP3B, NIT1, NIT2, NME1, NME3, NNT, NOL3, NONO, NOP58, NPEPL1, NPEPPS, NPM1, NPTN, NQO1, NQO2, NRAP, NRP1, NSF, NSFL1C, NT5C, NT5C1A, NT5C3A, NT5E, NTM, NTMT1, NUCB1, NUCB2, NUCLEOLIN, NUDC, NUDT21, NUDT5, NUMA1, NUTF2, OBSCN, OCIAD1, OGDH, OGN, OLA1, OLFML1, OLFML3, OMD, OPA1, ORC2, ORM1, ORM2, OSTC, OTUB1, OXCT1, OXSR1, P4HA1, P4HB, PA2G4, PACSIN2, PACSIN3, PADI2, PAFAH1B1, PAFAH1B3, PAICS, PAIP1, PAK1IP1, PALLD, PALM, PALM2AKAP2, PALMD, PAM16, PARK7, PARP1, PARVA, PARVB, PAWR, PBXIP1, PC, PCBD1, PCBP1, PCBP2, PCCA, PCCB, PCMT1, PCOLCE, PCYOX1, PDCD6, PDCD6IP, PDGFRB, PDHA1, PDHB, PDHX, PDIA3, PDIA4, PDIA5, PDIA6, PDK2, PDLIM1, PDLIM3, PDLIM4, PDLIM5, PDLIM7, PDP1, PDPR, PDXK, PDXP, PEA15, PEBP1, PECAM1, PEPD, PF4, PF4V1, PFDN2, PFDN4, PFDN5, PFKL, PFKM, PFKP, PFN1, PFN2, PGAM1, PGAM2, PGD, PGK1, PGLS, PGLYRP2, PGM1, PGM2, PGM5, PGP, PGRMC1, PGRMC2, PHB1, PHB2, PHGDH, PHKA1, PHKB, PHKG1, PHLPP1, PHPT1, PI16, PICALM, PIGR, PIP, PIP4K2A, PITHD1, PITPNA, PITPNB, PITRM1, PKLR, PKM, PLA2G2A, PLAA, PLAT, PLCB4, PLCD1, PLCXD2, PLEC, PLEK, PLG, PLIN1, PLIN3, PLIN4, PLP2, PLPP3, PLS3, PLSCR1, PLSCR4, PLVAP, PLXDC2, PLXNB2, PML, PMP2, PNP, PNPO, PODN, POLR2H, PON1, POSTN, POTEE, PPA1, PPA2, PPBP, PPIA, PPIB, PPL, PPP1R12A, PPP1R12B, PPP1R12C, PPP1R7, PPP2CA, PPP2R1A, PPP2R2A, PPP3R1, PPP5C, PPT1, PRDX1, PRDX2, PRDX3, PRDX4, PRDX5, PRDX6, PRELP, PREP, PRG2, PRKAR1A, PRKAR2A, PRKAR2B, PRKCSH, PRKDC, PRKG1, PRKRA, PRMT1, PRMT5, PRNP, PROCR, PROS1, PRPF19, PRPF8, PRPH, PRPS1, PRTN3, PRXL2A, PSAP, PSMA1, PSMA2, PSMA3, PSMA4, PSMA5, PSMA6, PSMA7, PSMB1, PSMB2, PSMB3, PSMB4, PSMB5, PSMB6, PSMB8, PSMB9, PSMC1, PSMC2, PSMC3, PSMC4, PSMC5, PSMC6, PSMD1, PSMD10, PSMD11, PSMD12, PSMD13, PSMD14, PSMD2, PSMD3, PSMD4, PSMD5, PSMD6, PSMD8, PSMD9, PSME1, PSME2, PSMF1, PSPC1, PTBP1, PTGDS, PTGES2, PTGES3, PTGFRN, PTGIS, PTGR1, PTMA, PTN, PTPA, PTPN11, PTPRS, PURA, PURB, PVALB, PYCR3, PYGB, PYGL, PYGM, PYM1, QARS1, QDPR, RAB10, RAB14, RAB18, RAB21, RAB23, RAB27B, RAB2A, RAB2B, RAB34, RAB35, RAB5A, RAB5B, RAB5C, RAB7A, RAB8A, RAB8B, RACK1, RAD23A, RAD23B, RALA, RALB, RALY, RAN, RANBP1, RANGAP1, RAP1A, RAP1B, RAP2B, RARS1, RASGRF2, RBBP4, RBM14, RBM39, RBP4, RBPMS, RCC2, RCN1, RCN2, RCN3, RECQL, REEP5, RER1, RETN, RETSAT, RFTN1, RHAG, RHOA, RHOB, RHOG, RMDN1, RNASE3, RNF123, RNF14, RNH1, RNPEP, RO60, ROCK1, ROCK2, RPE, RPIA, RPL10A, RPL11, RPL12, RPL13, RPL14, RPL17, RPL18, RPL19, RPL21, RPL22, RPL23, RPL23A, RPL27, RPL27A, RPL28, RPL3, RPL30, RPL31, RPL32, RPL35, RPL35A, RPL37A, RPL38, RPL4, RPL5, RPL6, RPL7, RPL7A, RPL8, RPLP1, RPLP2, RPN1, RPN2, RPS11, RPS12, RPS13, RPS14, RPS16, RPS18, RPS19, RPS2, RPS20, RPS21, RPS23, RPS24, RPS25, RPS26, RPS27, RPS28, RPS3, RPS3A, RPS4X, RPS5, RPS6, RPS7, RPS8, RPS9, RPSA, RRAS, RRAS2, RRBP1, RSU1, RTCB, RTN2, RTN3, RTN4, RTRAF, RUVBL1, RUVBL2, RYR1, RYR2, S100A1, S100A10, S100A11, S100A13, S100A16, S100A4, S100A6, S100A8, S100A9, S100B, S100P, SAA4, SACM1L, SAMHD1, SAMM50, SARNP, SARS1, SART3, SBDS, SBSPON, SCAMP2, SCAMP4, SCARA5, SCARB2, SCCPDH, SCFD1, SCRN1, SCRN2, SDCBP, SDHA, SDHB, SDHC, SDR39U1, SEC11A, SEC13, SEC22B, SEC23A, SEC31A, SELENBP1, SELENOF, SELENOO, SEPHS1, SEPTIN10, SEPTIN11, SEPTIN2, SEPTIN5, SEPTIN6, SEPTIN7, SEPTIN8, SEPTIN9, SERBP1, SERINC1, SERPINA1, SERPINA3, SERPINA4, SERPINA5, SERPINA6, SERPINB1, SERPINB6, SERPINC1, SERPIND1, SERPINF1, SERPINF2, SERPING1, SERPINH1, SETD7, SF3A1, SF3A3, SF3B2, SF3B3, SFPQ, SFRP1, SFRP4, SFXN3, SGCA, SGCB, SGCD, SGCE, SGCG, SGTA, SH3BGR, SH3BGRL, SH3BGRL2, SH3BGRL3, SH3GLB1, SH3GLB2, SHBG, SKP1, SLC25A1, SLC25A11, SLC25A12, SLC25A24, SLC25A3, SLC25A4, SLC25A5, SLC25A6, SLC27A3, SLC29A1, SLC2A1, SLC2A4, SLC39A7, SLC3A2, SLC41A3, SLC44A2, SLC4A1, SLC75A1, SLIRP, SLK, SLMAP, SLTM, SMARCC2, SMC1A, SMC3, SMPX, SMTN, SMYD1, SNAP23, SNAPIN, SNCA, SNCG, SND1, SNRNP200, SNRPA1, SNRPD2, SNRPD3, SNRPE, SNRPF, SNTA1, SNTB1, SNTB2, SNU13, SNX2, SNX3, SNX5, SNX6, SNX9, SOD1, SOD2, SOD3, SORBS1, SORBS2, SORBS3, SORD, SPARC, SPATA25, SPCS1, SPCS2, SPP2, SPR, SPTA1, SPTAN1, SPTB, SPTBN1, SQOR, SRI, SRL, SRP14, SRP9, SRPRB, SRPX, SRRT, SRSF1, SRSF3, SRSF7, SSB, SSBP1, SSC5D, SSR1, SSR3, SSR4, STAB1, STAT1, STAT3, STBD1, STEAP4, STIM1, STING1, STIP1, STOM, STOML2, STRAP, STT3A, STT3B, STX12, STX4, STX7, STXBP1, STXBP2, STXBP3, SUB1, SUCLA2, SUCLG1, SUCLG2, SUGT1, SUMO2, SUN1, SUN2, SUOX, SURF4, SUSD2, SVIL, SYNCRIP, SYNE2, SYNE3, SYNM, SYNPO, SYNPO2, SYNPO2L, SYPL1, SYPL2, TACO1, TAF15, TAGLN, TAGLN2, TALDO1, TANGO2, TAPBPL, TARDBP, TAX1BP3, TBCA, TBCB, TBL2, TCAP, TCP1, TECR, TES, TF, TFRC, TGFB1I1, TGFBI, TGM2, THBS3, THSD4, THY1, TIMM13, TINAGL1, TJP1, TKFC, TKT, TLN1, TLN2, TMBIM1, TMED10, TMED7, TMED9, TMEM109, TMEM119, TMEM198, TMEM205, TMEM245, TMEM43, TMEM70, TMOD1, TMOD3, TMOD4, TMSB4X, TMT1A, TMX3, TNC, TNNC1, TNNC2, TNNI1, TNNI2, TNNT1, TNNT3, TNPO1, TNS1, TNXB, TOLLIP, TOMM22, TOMM70, TOR1AIP1, TP53BP1, TP53I3, TPD52L2, TPI1, TPM1, TPM2, TPM3, TPM4, TPP1, TPP2, TPPP3, TPR, TPT1, TRA2B, TRAP1, TRDN, TRIM25, TRIM28, TRIM72, TRIOBP, TRIP6, TSFM, TSLIG3B, TSN, TSNAX, TST, TTLL12, TTN, TTR, TUBA1B, TUBA4A, TUBAL3, TUBB, TUBB2A, TUBB2B, TUBB3, TUBB4A, TUBB4B, TUBB6, TUBB8, TUBGCP2, TUFM, TWF1, TWF2, TXN, TXN2, TXNDC17, TXNDC5, TXNL1, TXNRD1, TYMP, U2AF2, UBA1, UBA2, UBAC1, UBE2K, UBE2L3, UBE2M, UBQLN2, UBXN1, UCHL1, UCHL3, UFM1, UGDH, UGGT1, UGP2, UNC45A, UNC45B, UQCR10, UQCRB, UQCRC1, UQCRC2, UQCRH, UROD, USO1, USP14, USP15, USP5, UTRN, VAPA, VAPB, VARS1, VASP, VAT1, VCAN, VCL, VCP, VDAC1, VDAC2, VDAC3, VIM, VKORC1, VPS25, VPS26A, VPS26B, VPS28, VPS29, VPS35, VTN, VWA1, VWA5A, VWF, WARS1, WASF2, WBP2, WDFY1, WDR1, WFS1, XIRP1, XPO1, XPO7, XRCC5, XRCC6, YARS1, YBX1, YME1L1, YOD1, YWHAB, YWHAE, YWHAG, YWHAH, YWHAQ, YWHAZ, ZNF207, ZNF22, ZYX
Column: medi-104-e43938-s001.xlsx-Proteins-Gene_Name

Paper: PMC12385054
